Source: Rummagene, which extracts columns of genes from supplementary tables. Genes are given as human symbols even where the study used another organism, and not in the table's order.

Genes (125): ABL2, ACACA, ACO1, ACSL6, ACVR2A, ADAM10, ADGRL2, AHNAK, AKAP9, ALK, ANK3, APC, ARAP3, ARFGAP3, ARFGEF1, ARHGEF2, ARID1A, ARID1B, ARID2, ATIC, ATM, B2M, BRAF, BRWD1, CARM1, CASP8, CCT5, CDC27, CEBPA, CHD6, CLCC1, CNOT3, CREBBP, CRNKL1, CTTN, CUL2, CUX1, DDX3X, DIS3, EGFR, EIF4G1, EP300, EPC1, EPHA2, ERBB3, F8, FAS, FAT1, FGFR3, FIP1L1, FKBP5, FOXA1, FOXA2, FRG1, GATA3, GNA11, GNAI1, HDAC3, HLA-A, HLA-B, HRAS, IDH1, IDH2, IRF6, IRF7, ITGA9, KDM6A, KDR, MACF1, MAP2K1, MAP3K1, MAT2A, MBD2, MECOM, MED17, MFNG, MLH1, MYH9, NCOR1, NF1, NF2, NOTCH1, NRAS, NSD1, NTN4, NUP107, NUP93, PABPC1, PBRM1, PCSK5, PHLPP1, PIK3C2B, PIK3CA, PIK3R3, PIP5K1A, PLXNA1, POM121, PPP2R5A, PPP2R5C, PRKAR1A, PRKCZ, PRRX1, PSIP1, RAC1, RAD23B, RB1, RPGR, RPSA2, SF3B1, SH2B3, SIN3A, SMAD2, SMC1A, SOX17, SPOP, SPTAN1, SUZ12, THRAP3, TNPO1, TP53, TP53BP1, U2AF1, VHL, ZNF750, ZNF814
Column: jitc-2020-000617supp006.txt--Unnamed_0

Paper: PMC7223637
